Paper: PMC3920065
Gene lists read by software from the paper's tables and supplementary files (Rummagene). Names were converted to human gene symbols, whatever the organism studied; row order is not kept.

Column: fimmu-05-00046.nxml--Marker
Caption: T-lymphocyte antigen 4 (CTLA-4) – a co-signaling molecule with vital importance to Treg function (**1**)  Treg markers relevant to their use as immunotherapy with selected referencesFoxp3CTLA-4LAPGITRICOSLAG-3CD3CD4CD25CD28CD44CD45ROCD45RACD49bCD62LCD69CD127
Genes (9): SELL, IL7R, CD28, CD4, CD44, ICOS, TNFRSF18, CD69, CTLA4
